Source: Rummagene, which extracts columns of genes from supplementary tables. Genes are given as human symbols even where the study used another organism, and not in the table's order.

Genes (34): TNNT3, FXYD5, CYP4V2, SGSM2, PWWP2B, ZNF567, RIN3, NANS, HSD17B14, PAH, ACSBG2, PLOD1, LAMA2, GOT2, SNAP91, MATN2, ITSN1, BABAM2, MMP13, TRIM14, RYR3, ESD, GGCT, ACBD7, CENPU, DSPP, COL6A3, FRMD4B, C12orf71, MMP3, STMND1, DOCK6, ENPEP, TUBB2A
Column: CTM2-13-e1263-s001.docx-5-Gene
Caption: statistically significant (p < .05) at that level after multivariable adjustment were chosen 17 (**Supplementary Appendix**)  Supporting Information  Click here for additional data file

Paper: PMC10196221
